Paper: PMC6312350
Source: Rummagene, which extracts columns of genes from supplementary tables. Genes are given as human symbols even where the study used another organism, and not in the table's order.

Column: pgen.1007790.s018.xlsx-Sheet1-Unnamed_0
Caption: Numerical data underlying of the Fig 5.(XLSX)  Click here for additional data file
Genes (11): TGFBR1, CCNE2, SMAD1, SMAP1, PIK3R1, ITGB1, SMAD9, ITGB8, FOXO3, MAP2K4, MTSS1
